Paper: PMC6814535 (part 2 of 3)
Source: Rummagene, which extracts columns of genes from supplementary tables. Genes are given as human symbols even where the study used another organism, and not in the table's order.

Column: NIHMS1531389-supplement-Dataset_1.xlsx-Plates_9_and_36-Unnamed_1
Caption: than 1.0 or less than −1.0 in both replicates of the screen (Fig. 2b–c, **Supplementary Table 1**)
Genes (332): A4GALT A4GNT AADAT AANAT AASDHPPT ABAT ABO ACAA1 ACAA2 ACAT1 ACAT2 ACLY ACOX1 ACOX2 ACOX3 ACOXL ADH1B ADH5 ADH7 AGPAT1 AGPAT2 AGPAT3 AGPAT4 AGPS AGXT AGXT2 AKR1A1 AKR1B1 AKR1B10 AKR1E2 AKR7A2 AKR7A3 AKR7L ALAS1 ALG1 ALG12 ALG2 ALG5 ALG6 ALG8 ALG9 AMACR AOC2 AOC3 ART1 ART3 ART5 AS3MT ASH1L ASMT ASMTL ASPH ATIC AUH B3GALNT1 B3GALT1 B3GALT2 B3GALT4 B3GALT5 BBOX1 BDH1 BPGM BTBD1 BTBD2 CAT CD27 CD40 CH25H COX4I1 COX4I2 COX5B COX6A1 COX6A2 COX6B1 COX6B2 COX7A1 COX7A2 COX7A2L COX7C COX8A COX8C CP CPOX CRYL1 CRYZL1 CWC27 CYB561 CYB5A CYB5B CYB5R1 CYB5R2 CYB5R4 CYBRD1 CYC1 CYP21A2 DAO DDO DDT DECR1 DECR2 DHCR7 DHRS4L2 DHRS9 DNAJC10 DUOX2 EBP EBPL ECHDC1 EPX ERP44 ETFB ETNPPL FA2H FAS FDX1 FDXR FKBP11 FKBP1A FKBP1B FKBP2 FKBP3 FKBP6 FKBP8 FKBP9 GALE GALM GFER GLRX3 GMPR GMPR2 GNPDA1 GNPDA2 GPI GPX1 GPX2 GPX3 GPX4 GPX5 GPX7 GRHPR GSR GSTT1 GSTT2 HADH HEPH HIBCH HIF1AN HMGCR HPGD HSD11B1 HSD11B1L HSD11B2 HSD17B10 HSD17B11 HSD17B13 HSD17B2 HSD17B4 HSD17B7 HSD17B8 HSD3B1 HSD3B2 HSD3B7 IDI1 IDI2 IFI30 IFNA1 KDM1A LBR LOX LOXL1 LOXL2 LOXL3 LPO MAOA MAOB MAT2B MECR MMUT MPI MPO MSMO1 MSRA MSRB1 MSRB2 MTHFR MTRR NCF2 NDOR1 NDUFA9 NDUFS1 NDUFS8 NDUFV1 NKTR NOX1 NOX3 NOX4 NOX5 P4HA1 P4HA2 P4HA3 P4HB P4HTM PAOX PDIA2 PDIA3 PDIA4 PDIA6 PECR PGAM1 PGAM2 PGM1 PGM2 PGM3 PGM5 PHYH PIN1 PIN4 PIPOX PMM1 PMM2 PMPCB PNPLA3 PNPO PON1 POR PPIA PPIB PPIC PPID PPIE PPIF PPIG PPIH PPIL1 PPIL2 PPIL3 PPIL4 PPIL6 PPOX PRDX1 PRDX2 PRDX3 PRDX4 PRDX5 PRDX6 PRODH PRODH2 PTGES2 PTGIS PTGR1 PXDN PYCR1 PYCR2 PYCR3 QDPR QSOX1 QSOX2 RDH11 RDH13 RDH14 RDH16 RDH5 RELT RENBP RPE RPIA RRM1 SC5D SCO1 SCO2 SDR42E1 SMOX SORD SQOR SUOX TGDS TM7SF2 TMX1 TMX4 TNFRSF10C TNFRSF10D TNFRSF11A TNFRSF11B TNFRSF14 TNFRSF18 TNFRSF19 TNFRSF1A TNFRSF21 TNFRSF25 TNFRSF4 TNFRSF8 TNFRSF9 TOMM22 TOP1 TOP1MT TOP2A TOP2B TOP3A TOP3B TP53I3 TPI1 TPO TREM1 TRIP13 TRPM2 TRPM4 TRPM6 TRPM7 TRPM8 TRUB1 TXNDC12 TXNDC5 TXNRD1 TXNRD2 TXNRD3 UNC119 UNC13A UNC13B UNC5A UNC5B UNC5C UNC5D UQCR10 UQCR11 UQCRB UQCRC1 UQCRC2 UQCRFS1 UQCRH VAT1 VLDLR ZP4

Column: NIHMS1531389-supplement-Dataset_1.xlsx-Plates_10_and_37-Unnamed_1
Caption: than 1.0 or less than −1.0 in both replicates of the screen (Fig. 2b–c, **Supplementary Table 1**)
Genes (316): ART4 AWAT1 AWAT2 B3GALT6 B3GAT1 B3GAT2 B3GAT3 B3GNT3 B3GNT4 B3GNT5 B3GNT6 B3GNT7 B4GALT1 B4GALT2 B4GALT3 B4GALT4 B4GALT5 B4GALT6 B4GALT7 BAZ1A BAZ1B BAZ2A BAZ2B BCAT1 BCAT2 BHMT BHMT2 BPTF C1GALT1 C1GALT1C1 CAD CARM1 CDIPT CDS1 CDS2 CDY2A CDYL2 CEPT1 CHAT CHM CHPF CHPT1 CHST1 CHST10 CHST11 CHST12 CHST13 CHST14 CHST2 CHST3 CHST4 CHST5 CHST6 CHST7 CHST8 CHST9 CHSY1 CMAS COMT COMTD1 COQ2 COQ3 COX10 CPT1A CPT1B CPT1C CPT2 CRAT CREBBP CROT CSGALNACT1 CSGALNACT2 DBT DDOST DGAT1 DGAT2 DHDDS DIMT1 DLST DNMT1 DNMT3A DNMT3B DNMT3L DOT1L DPAGT1 DPM1 DUSP11 ECHS1 ECI1 EHMT1 EHMT2 ELOVL1 ELOVL2 ELOVL3 ELOVL4 ELOVL5 ELOVL6 ELP3 EP300 EPB42 ESCO1 ESCO2 EXOSC4 EXT1 EXT2 EXTL1 EXTL2 EXTL3 EZH1 EZH2 F13A1 FBL FDFT1 FNTA FNTB FTCD FTSJ1 FTSJ3 FUT1 FUT2 FUT3 FUT4 FUT5 FUT6 FUT7 FUT9 GALNT1 GALNT10 GALNT11 GALNT12 GALNT13 GALNT14 GALNT15 GALNT16 GALNT18 GALNT2 GALNT3 GALNT4 GALNT5 GALNT6 GALNT7 GALNT8 GALNT9 GALNTL5 GALT GATM GBGT1 GCAT GCNT1 GCNT2 GCNT3 GCNT4 GDI1 GDI2 GFPT1 GFPT2 GGT1 GGTLC1 GGTLC2 GIPC1 GLYAT GMPPB GMPS GNPAT GNPNAT1 GNPTG GOT1 GOT2 GPAM GPT GPT2 GSTA1 GSTA2 GSTA3 GSTA4 GSTA5 GSTM1 GSTM2 GSTM3 GSTM4 GSTM5 GSTO1 GSTO2 GSTP1 GSTZ1 GYG1 GYG2 GYS1 GYS2 HADHB HAS2 HAT1 HEMK1 HEMK2 HHAT HMGCS1 HMGCS2 HPRT1 HS2ST1 HS3ST1 HS3ST2 HS3ST3A1 HS3ST3B1 HS3ST4 HS3ST5 HS6ST1 HS6ST2 HS6ST3 ICMT IFNA1 IFT88 INMT KAT2A KAT2B KAT6A KAT7 KMT2A KYAT1 LARGE1 LCAT LCLAT1 LCMT1 LCMT2 LIPT1 LRAT LTC4S MAP2K1 MAP2K2 MAP2K3 MAP2K4 MAP2K6 MAP2K7 MAP3K14 MAP3K2 MAP3K3 MAP3K4 MAP3K6 MAP4K2 MAP4K3 MAP4K4 MAP4K5 MAT1A MAT2A MBOAT2 MCAT METTL1 METTL3 MGAT1 MGAT2 MGAT3 MGAT4A MGAT4B MGAT4C MGAT5 MGMT MGST2 MGST3 MOGAT1 MOGAT2 MOGAT3 MPST MRM2 MTAP MTR NAA15 NAT1 NAT2 NAT8 NCOA3 NDST1 NDST2 NDST3 NDST4 NEK2 NEK6 NEK9 NMNAT1 NMNAT2 NMNAT3 NMT1 NMT2 NNMT NRK NSD1 OAS2 OAS3 OAT OGT OTC OXCT1 OXCT2 PAK2 PAK3 PARP1 PARP2 PARP3 PCMT1 PCYT1A PCYT1B PCYT2 PDSS2 PGGT1B POFUT3 POFUT4 PRMT1 PRMT2 PRMT6 PRMT8 RSF1 SETD2 STRADA TAOK3 TGS1 TRDMT1 TRIAP1 TRMT2A

Column: NIHMS1531389-supplement-Dataset_1.xlsx-Plates_11_and_38-Unnamed_1
Caption: than 1.0 or less than −1.0 in both replicates of the screen (Fig. 2b–c, **Supplementary Table 1**)
Genes (335): AARS1 AARS2 ABI2 ABI3 ACAP1 ACAP3 ACCS ACSL1 ACSL4 ACSS1 ACSS2 ADAP1 ADSS1 AGFG2 AGTPBP1 ALAS2 ALDH18A1 APPL1 ARAP1 ARFGAP1 ARFGAP3 ARHGAP10 ARHGAP12 ARHGAP17 ARHGAP26 ARHGAP32 ARHGAP35 ARHGAP4 ARHGAP5 ARHGAP9 ARHGDIB ASAP1 ATP5MC2 ATP5PB ATP6V1D ATP6V1E1 ATP6V1G1 BUD23 CBS CHN1 CHN2 CNGA1 CNGA2 CNGB3 CTPS1 DAB2IP DARS1 DHPS DLC1 DPH5 EHD1 EHD3 EHD4 EPS15 EPS15L1 ERC1 FARS2 FARSA FDPS FPGS GALNT17 GBP1 GBP2 GBP5 GGPS1 GIT1 GIT2 GLUL GNA11 GNA12 GNA13 GNA14 GNA15 GNAI1 GNAI2 GNAI3 GNAO1 GNAQ GNAS GNAT1 GNAT2 GNAZ GNG11 GNG12 GNG13 GNG2 GNG3 GNG4 GNG5 GNG7 GNGT1 GNGT2 GNL2 GPS2 GPSM2 GSS GTPBP1 HARS1 HARS2 HAS1 HAS3 IARS1 IFNA1 IQGAP1 IQGAP2 IQGAP3 ISYNA1 ITSN1 KARS1 KRIT1 KYAT3 LALBA LGSN LIAS MLPH MOCS2 MYO9B NAGS NANS NCS1 NOS1 NOS1AP NOS2 NOS3 NPL NSD2 OASL OLA1 OPHN1 PDSS1 PFAS PGS1 PHF10 PIGA PIGB PIGC PIGF PIGH PIGK PIGQ PIGZ PKD1 PKD1L2 PKD1L3 PNMT PNPLA1 PNPT1 POLD2 POLD4 POLE POLG POLG2 POLK POLN POLR1A POLR1H POLR2B POLR2E POLR3B POLR3H POLR3K POMT1 POMT2 PPAT PRIM2 PRMT7 PRPSAP2 PRTFDC1 PSAT1 PTAR1 PTDSS1 PTDSS2 PTGDS PTS PYGB PYGL PYGM QPCT QRSL1 QTRT1 RAB3IP RABGGTA RABGGTB RANBP2 RASA1 RASA2 RASA3 RASA4 RASAL1 RASAL2 RASSF1 RASSF2 RASSF4 RCC1 RCVRN REV1 RFC2 RFC3 RFNG RGS1 RGS10 RGS11 RGS12 RGS13 RGS14 RGS16 RGS17 RGS18 RGS19 RGS2 RGS20 RGS3 RGS4 RGS5 RGS6 RGS7 RGS8 RGS9 RHPN1 RNMT RPN2 RPUSD2 SAT1 SAT2 SELENOI SEPHS1 SEPHS2 SETBP1 SETD7 SHMT1 SHMT2 SLC27A2 SMS SOAT1 SOAT2 SPTLC1 SPTLC2 SRM ST3GAL1 ST3GAL2 ST3GAL3 ST3GAL4 ST3GAL5 ST3GAL6 ST6GAL1 ST6GAL2 ST6GALNAC1 ST6GALNAC2 ST6GALNAC3 ST6GALNAC4 ST6GALNAC5 ST6GALNAC6 ST8SIA1 ST8SIA2 ST8SIA3 ST8SIA4 ST8SIA5 STK10 STK25 SUCLA2 SUCLG1 SUCLG2 SULT1A1 SULT1A2 SULT1A3 SULT1B1 SULT1C2 SULT1E1 SULT2A1 SULT2B1 SULT4A1 SULT6B1 SUV39H1 SUV39H2 TAF1 TAF1L TALDO1 TARBP1 TARS1 TAT TBXAS1 TFB1M TFB2M TGM1 TGM2 TGM3 TGM4 TGM5 TGM6 TGM7 THNSL1 THUMPD2 TKT TKTL1 TMTC1 TNKS TNKS2 TPST1 TPST2 TRIT1 TRMT1 TRMT10B TUSC3 TYMS UAP1 UGCG UGGT1 UGGT2 UGP2 UGT1A1 UGT1A10 UGT1A3 UGT1A4 UGT1A6 UGT1A7 UGT1A8 UGT1A9 UGT2A1 UGT2B10 UGT2B11 UGT2B15 UGT2B17 UGT2B28 UGT2B4 UGT2B7 UGT8 UPP1 UPP2 UROS UST WARS2 WDFY3 XYLT1 XYLT2 YARS1

Column: NIHMS1531389-supplement-Dataset_1.xlsx-Plates_12_and_39-Unnamed_1
Caption: than 1.0 or less than −1.0 in both replicates of the screen (Fig. 2b–c, **Supplementary Table 1**)
Genes (325): AADAC ABHD1 ABHD2 ABHD3 ABHD6 ABHD8 ABR ACER1 ACHE ACOT11 ACOT12 ACOT13 ACOT7 ACOT8 ACOT9 ACY1 ADA ADAR ADARB2 ADAT1 ADPRH ADPRHL1 AFM AFMID AFP AGMAT AICDA AKAP13 ALB AMPD1 AMPD2 AMPD3 AMY1A AMY2A AMY2B ANG ANXA1 ANXA11 ANXA13 ANXA4 ANXA5 ANXA6 APEX1 APEX2 APOBEC2 APOBEC3A APOBEC3B APOBEC3C APOBEC3D APOBEC3G APOC2 ARG1 ARG2 ARHGAP33 ARHGEF1 ARHGEF11 ARHGEF12 ARHGEF18 ARHGEF2 ARHGEF4 ARHGEF6 ARHGEF7 ARSA ARSB ARSD ARSF ARSH ARSI ARSL ASAH2 ATAD1 ATAD3A ATAD3B ATG7 ATL1 ATOH1 ATP13A1 ATP2B2 ATP2B3 BCHE BPI BPIFC CEL CES1 CES2 CETP CHMP4A COX17 CRABP1 CRABP2 CYCS CYGB DDHD1 DNTT EPHX3 EPHX4 ESD FABP1 FABP2 FABP3 FABP4 FABP5 FABP6 FABP7 GC GPLD1 HBB HBD HBE1 HBM HBQ1 HBZ HFE HPX IFNA1 KPNA1 KPNA2 KPNA3 KPNA5 KPNB1 LCN1 LCN10 LCN2 LCN6 LCN9 LIPA LIPC LIPE LIPF LIPG LIPH LIPI LPL LTF LYPLA1 LYPLA2 LYPLAL1 MB MGLL MPPE1 MTCH1 MTCH2 MYBBP1A NDUFAB1 NEIL2 OBP2A OBP2B OSBP OSBP2 OSBPL10 OSBPL2 OSBPL3 OSBPL5 OSBPL8 OSBPL9 PAEP PAFAH1B1 PAFAH1B2 PAFAH1B3 PAN2 PCTP PEX12 PITPNM3 PKN2 PLA1A PLA2G10 PLA2G15 PLA2G1B PLA2G2A PLA2G2D PLA2G2E PLA2G2F PLA2G3 PLA2G4A PLA2G4B PLA2G4C PLA2G4D PLA2G5 PLA2G6 PLCD1 PLCD3 PLD1 PLD2 PLD3 PLIN1 PLSCR1 PLSCR2 PLSCR3 PLSCR4 PLTP PMP2 PMPCA PNLIP PNLIPRP1 PNLIPRP2 PNLIPRP3 POLA1 POLA2 POLB POLD1 POLE2 POLH POLL POLM POLR1B POLR1C POLR1D POLR2A POLR2C POLR2F POLR2G POLR2H POLR2I POLR2J POLR2L POLR3A POLR3F POLR3G POLRMT PON2 PON3 POP4 PPME1 PPT1 PPT2 PRKCG PRKCQ RACGAP1 RBP1 RBP2 RBP4 RBP5 RBP7 REV3L RFC4 RFC5 RIMS1 RIMS2 RNF112 RPP38 SCAMP5 SDHD SEC14L4 SEC23A SEC23B SFXN2 SFXN5 SH3BP1 SHBG SIPA1 SIPA1L1 SIPA1L2 SIPA1L3 SLC25A1 SLC25A10 SLC25A11 SLC25A12 SLC25A14 SLC25A16 SLC25A18 SLC25A19 SLC25A2 SLC25A20 SLC25A21 SLC25A22 SLC25A23 SLC25A24 SLC25A25 SLC25A26 SLC25A27 SLC25A28 SLC25A29 SLC25A30 SLC25A32 SLC25A37 SLC25A39 SLC25A4 SLC25A40 SLC25A51 SLC25A53 SLC25A6 SNRNP200 SNX13 SNX14 SNX19 SNX25 SORCS1 SORCS3 SRGAP2 STAR STARD13 STARD4 STARD5 STARD6 STARD8 SV2A SV2B SV2C TAGAP TBC1D1 TBC1D10A TBC1D22A TBC1D3 TIMM10 TIMM44 TIMM9 TSC2 TST TUBA1A TUBA1B TUBA1C TUBA4A TUBA4B TUBA8 TUBAL3 TUBB TUBB1 TUBD1 TUBE1 TUBG1 TUBG2 UCP1 UCP2 UCP3 USP6

Column: NIHMS1531389-supplement-Dataset_1.xlsx-Plates_13_and_40-Unnamed_1
Caption: than 1.0 or less than −1.0 in both replicates of the screen (Fig. 2b–c, **Supplementary Table 1**)
Genes (335): ABHD11 ACER3 ADA2 ADARB1 APOBEC1 APOBEC3H APTX ARAP3 ARID1A ARID1B ARID3A ARID3C ARX ASCC3 ASCL1 ASCL2 ATF4 ATM ATP2B4 ATP4A ATP5F1D ATP5PO ATP6AP1 ATP6V0B ATP6V0D1 ATP7A ATP8A1 ATP8B1 ATP8B2 ATRX ATXN1 ATXN2 BARHL1 BARX1 BARX2 BCL11B BCR BCS1L BHLHA15 BHLHE40 BLM BOLL BPHL BRCA2 BRD2 BRD3 BRD4 BRDT BRIP1 BRPF1 BST1 BTAF1 BTD CARHSP1 CARS1 CBX1 CBX3 CBX5 CCNL1 CDA CDADC1 CDC45 CELF4 CELF5 CELF6 CHI3L1 CHI3L2 CHIT1 CLPB CNOT6L CPSF2 CPSF3 CRMP1 CTBS CTDSP2 CTDSPL CYTH1 CYTH2 DBR1 DCTD DDAH1 DDAH2 DFFB DHX58 DICER1 DIO1 DIO2 DIO3 DNA2 DNAH11 DNAH5 DNASE1L1 DNASE1L2 DNASE1L3 DNASE2 DNASE2B DNM1 DNM2 DOCK1 DOCK2 DPEP3 DPYS DPYSL2 DPYSL3 DPYSL4 DPYSL5 DROSHA DUT EIF2B1 EIF5B ELAC1 ELAC2 ENDOG ENOX2 EPHX1 EPHX2 ERCC1 ERCC4 ETHE1 EXO1 EXOG EXOSC2 EXOSC3 EXOSC5 EXOSC6 EXOSC7 EXOSC8 EXOSC9 EYA1 EYA2 EYA3 FAAH FAH FAHD1 FEN1 FGD1 FGD2 FGD3 FGD4 FGD5 FIGN FUCA1 FUCA2 GAA GALC GALNS GANAB GANC GBA1 GBA2 GBA3 GBE1 GCH1 GDA GLA GLB1 GLS GNB1 GNB2 GNB3 GNB4 GNB5 GNS GUSB HAGH HAGHL HELZ2 HERC1 HEXA HEXB HMBS HPSE HYAL1 IDS IDUA IFIH1 IFNA1 ISG20 KALRN KYNU LCT LCTL LSM1 LTA4H MAN1A1 MAN1A2 MAN1B1 MAN1C1 MAN2A1 MAN2A2 MAN2B1 MAN2B2 MAN2C1 MANBA MCF2 MCF2L MCM3 MCM4 MCM7 MCM8 MCM9 MGAM MOGS MOV10 MOV10L1 MRE11 MTHFD1L MTHFD2 MUTYH NAGA NAGLU NEIL1 NEU4 NIT1 NOCT NRDC NSF NTHL1 NUBP1 NUBP2 NUBPL NUDT1 OBSCN OGG1 OLAH OPLAH ORC6 PADI1 PADI2 PADI3 PADI4 PARG PELO PGLS PLCB3 PLCB4 PLCG2 POP7 PPP1R8 PSMC1 PSMC2 PSMC3 PSMC4 PSMC5 PSMC6 PTER RABIF RAD1 RAD50 RAD51 RAD51D RAG1 RAG2 RALGDS RALGPS2 RAPGEF1 RAPGEF2 RAPGEF3 RAPGEF4 RAPGEF6 RASGRF1 RASGRF2 RASGRP1 RASGRP2 RASGRP3 RBBP6 RBFOX1 RBM22 RCBTB1 RCBTB2 REXO4 RFX5 RGL1 RGL2 RGL4 RIGI RNASE1 RNASE10 RNASE12 RNASE2 RNASE3 RNASE4 RNASE6 RNASE7 RNASE8 RNASE9 RNASEH2A RNASET2 RNPEP RPGR RTEL1 SAMHD1 SERGEF SETMAR SGSH SI SLC3A1 SLC3A2 SMC2 SMN1 SMPD2 SMUG1 SNAPC3 SOS1 SOS2 SPAM1 STS SULF1 SULF2 TDG TDRD1 TDRD5 TDRD6 TDRD7 TDRKH THAP7 TIAM1 TREH TREX2 TRIO UNG UPB1 VAV1 VAV2 VAV3 VNN1 VNN2 VPS4A VPS4B WRN XRN1 XRN2 ZMAT1 ZNF385A ZNF385B

Column: NIHMS1531389-supplement-Dataset_1.xlsx-Plates_14_and_41-Unnamed_1
Caption: than 1.0 or less than −1.0 in both replicates of the screen (Fig. 2b–c, **Supplementary Table 1**)
Genes (341): ACAP2 ADAP2 AGAP2 AGAP3 AGFG1 APPL2 ARAP2 ASAP2 CDC5L CDC6 CDK2AP1 CDX2 CELF1 CELF2 CENPB CENPC CHAF1B CHD1 CHD1L CHD2 CHD3 CHD4 CHD5 CHD7 CHD8 CHERP CIC CIRBP CITED1 CLP1 COG4 CPEB2 CPEB3 CPEB4 CPSF1 CREB1 CREB5 CREM CSDC2 CSTF2 CSTF2T CUX1 CXXC1 DAZAP1 DAZL DDX1 DDX10 DDX11 DDX17 DDX18 DDX19A DDX19B DDX20 DDX21 DDX23 DDX24 DDX27 DDX28 DDX31 DDX39A DDX3X DDX3Y DDX4 DDX41 DDX43 DDX46 DDX47 DDX49 DDX5 DDX50 DDX52 DDX53 DDX54 DDX55 DDX56 DDX6 DEAF1 DHX15 DHX16 DHX32 DHX33 DHX34 DHX35 DHX36 DHX37 DHX38 DHX57 DHX8 DHX9 DKC1 DLX2 DLX3 DLX5 DMC1 DMRT1 DMRT2 DMRT3 DMRTA1 DMRTC2 DND1 DPF1 DPF3 DQX1 DUX1 DUX4 DUXA DZIP1 E2F1 E2F2 EIF4A1 EIF4A2 EIF4A3 EMX2 EN1 EOMES EP400 EPAS1 ERCC2 ERCC3 ERCC5 ERCC6 ESR1 ESX1 ETV6 EWSR1 FARSB FBH1 FIGLA FMR1 FOSL1 FOXA1 FOXA3 FOXC2 FOXD2 FOXD3 FOXF1 FOXF2 FOXG1 FOXH1 FOXI1 FOXJ1 FOXJ3 FOXK1 FOXL2 FOXM1 FOXN1 FOXN2 FOXO1 FOXO4 FOXP1 FOXP2 FOXP3 FOXS1 FUBP1 FUS FXR1 FXR2 G3BP2 GATAD2A GATAD2B GBX2 GCM1 GNL1 GSC GSX1 GTF2F2 GTF2H3 GTF2I HARS2 HCFC1 HDAC1 HDAC10 HDAC11 HDAC2 HDAC3 HDAC5 HDAC8 HDAC9 HELLS HELZ HES2 HES5 HESX1 HIC2 HIF1A HIRA HMGA1 HMGA2 HMGN1 HMGN2 HMGN3 HMGN4 HMX2 HMX3 HNRNPC HNRNPU HNRNPUL1 HNRNPUL2 HOXA11 HOXA2 HOXA4 HOXA5 HOXA6 HOXA7 HOXB1 HOXB2 HOXB6 HOXB9 HOXC11 HOXC5 HOXC6 HOXC8 HOXD1 HOXD10 HOXD11 HOXD13 HOXD3 HOXD8 HOXD9 HSF2 HSF4 IFNA1 IGHMBP2 INCENP ING3 INO80 IRF1 IRF2 IRF3 IRF6 IRF7 IRX1 IRX2 IRX4 IRX6 JRK JRKL KAT5 KHDRBS1 KHDRBS3 KHSRP KMT2C L3MBTL1 LBX2 LEF1 LHX3 LHX6 LHX8 LMX1A LRPPRC LSM3 LSM4 LSM6 LSM7 LSM8 LYL1 MAFK MATR3 MBD1 MBD2 MBD3 MBNL1 MBNL2 MBNL3 MCM2 MCM5 MCM6 MECP2 MEF2A MEF2B MEIS1 MEIS2 MEIS3 MEOX2 MGA MITF MIXL1 MLH1 MLH3 MLX MMS19 MPG MSH2 MSH3 MSH4 MSH5 MSH6 MSI2 MSL3 MTERF1 MXD4 MYCL MYF6 MYOD1 MYOG NANOG NARS1 NCBP1 NCBP2 NCOR1 NDN NEUROD1 NEUROD2 NEUROD6 NEUROG1 NEUROG2 NFE2 NFE2L2 NFIA NFIC NHLH1 NHLH2 NKX2-2 NKX2-3 NKX2-6 NKX2-8 NOL6 NOM1 NONO NOVA1 NOVA2 NR0B2 NR1I2 NR2C2 NR2E1 NR5A1 NR5A2 NR6A1 NSUN6 NUCLEOLIN NUDT21 NUP153 NUP214 NUP42 NXF1 NXF2 NXF3 SMC3 SRSF10 YARS2 YBX3

Column: NIHMS1531389-supplement-Dataset_1.xlsx-Plates_15_and_42-Unnamed_1
Caption: than 1.0 or less than −1.0 in both replicates of the screen (Fig. 2b–c, **Supplementary Table 1**)
Genes (339): ACO1 ACO2 ADAD1 ALAD ALYREF CA1 CA12 CA13 CA14 CA2 CA3 CA4 CA5A CA5B CA6 CA7 CA9 CELF3 CNBP GFUS GMDS GPN1 HLTF IFNA1 JADE2 KMT5A MED1 MTREX NELFE NSDHL ONECUT1 ORC1 ORC2 ORC3 ORC4 OTX2 PABPC1 PABPC3 PABPC4 PABPC5 PABPN1 PAPOLA PAPOLB PAPOLG PARK7 PARN PAX1 PAX3 PAX4 PAX5 PAX7 PAX8 PAX9 PCBD1 PCBD2 PDCD11 PHC1 PHC2 PHC3 PHF11 PHF6 PHF7 PHTF2 PITX3 PMS1 PMS2 POGK POGZ POLDIP3 POLI POLQ PROP1 PROX1 PRPF19 PRPF3 PRPF8 PSPC1 PTBP1 PTBP3 PUM1 PUM2 PURA QKI RAD23A RAD51B RAD51C RAD52 RAD54B RAD54L RARS1 RARS2 RB1 RBFOX2 RBL1 RBL2 RBM10 RBM11 RBM14 RBM15 RBM15B RBM19 RBM23 RBM25 RBM28 RBM3 RBM39 RBM5 RBM6 RBM7 RBM8A RBMS1 RBMS2 RBMS3 RBMX2 RBPJL RBPMS RECQL RECQL4 RECQL5 REL RFC1 RILP RNASEH1 RNPS1 RPA1 RPA2 RPA4 RREB1 RTCA RXRG SAFB2 SALL1 SALL3 SALL4 SAP18 SAP30 SATB1 SCAF4 SCAF8 SCML1 SCRT2 SDS SDSL SERBP1 SETDB1 SETDB2 SF3A1 SF3A3 SF3B3 SF3B4 SFPQ SHPRH SIM1 SIRT3 SKIC2 SLU7 SMARCA1 SMARCA2 SMARCA4 SMARCA5 SMARCAD1 SMARCAL1 SMARCB1 SMARCC1 SMARCC2 SMARCD2 SMARCD3 SMARCE1 SMC1A SMC1B SMC4 SMC5 SMG1 SMNDC1 SNAPC4 SNRNP35 SNRNP40 SNRNP70 SNRPA SNRPA1 SNRPB SNRPB2 SNRPD1 SNRPD2 SNRPE SNRPF SNRPG SOX12 SOX13 SOX14 SOX17 SOX30 SP1 SP100 SP110 SP140 SP4 SPDEF SPEN SPO11 SRCAP SRP14 SRP54 SRPRA SRRM1 SRSF1 SRSF12 SRSF2 SRSF3 SRSF4 SRSF5 SRSF6 SRSF7 SRSF8 SRSF9 SRY SS18 SS18L1 SSBP1 SSBP2 SSBP3 SSBP4 SSX1 SSX3 SSX5 STAT5B STAT6 STAU1 STK31 SUGP1 SUGP2 SUPV3L1 SURF6 SWAP70 SYCP1 SYNCRIP TADA2A TAF15 TAL2 TBR1 TBX1 TBX15 TBX18 TBX19 TBX2 TBX21 TBX22 TBX4 TBX5 TBX6 TBXT TCEA3 TCF12 TCF4 TCF7 TCF7L1 TCF7L2 TDRD9 TEP1 TERF1 TERF2 TERF2IP TERT TFDP1 TFEB TFEC TFIP11 TGIF2 TIA1 TIAL1 TIGD1 TIGD2 TIGD3 TIGD5 TLX3 TNP2 TOPBP1 TRA2A TRA2B TRIM24 TRIM28 TRNT1 TSN TSNAX TTF1 TTF2 U2AF2 U2SURP UPF1 USP39 UXS1 VENTX VEZF1 VPS54 VSX1 XPA XPC XRCC1 XRCC2 XRCC3 XRCC5 XRCC6 YBX2 YEATS4 ZBTB18 ZBTB32 ZBTB7B ZCCHC13 ZFP36 ZFP36L1 ZFP36L2 ZFP91 ZHX2 ZKSCAN8 ZNF106 ZNF143 ZNF165 ZNF202 ZNF213 ZNF217 ZNF24 ZNF263 ZNF281 ZNF384 ZNF394 ZNF397 ZNF410 ZNF451 ZNF580 ZNF593 ZNF638 ZNF75A ZNF75D ZNF76 ZRANB2 ZRANB3 ZSCAN12 ZSCAN25 ZSCAN31

Column: NIHMS1531389-supplement-Dataset_1.xlsx-Plates_16_and_43-Unnamed_1
Caption: than 1.0 or less than −1.0 in both replicates of the screen (Fig. 2b–c, **Supplementary Table 1**)
Genes (301): ABCE1 ACAD10 ACMSD AGL AHCY AHCYL1 AHSA1 ALG3 ALKBH1 ALOX12B ALOX5AP ALOXE3 ANGEL1 ANGPT4 ANKRD30A AOAH AOX1 APH1A APH1B APRT AQP11 ARHGAP1 ARHGAP21 ARHGEF10 ARR3 ARRB1 ASAH1 ASB2 ATE1 ATG4A ATG4B ATG4C ATP5F1A ATP5F1E ATP5ME ATP5MF ATP5MG AVEN B4GALNT1 B4GALNT2 BAAT BAD BANK1 BBS2 BCAR1 BCL2L11 BCL2L12 BCL2L13 BID BIK BLOC1S5 BLVRB BMP1 BNIP1 BRD8 BSPRY BTBD10 BTN1A1 BTN2A1 BTN2A2 BTN3A1 BTN3A2 BTN3A3 BTNL3 BTNL8 BTNL9 BTRC C8G CA10 CA11 CA8 CACNG1 CACNG6 CALY CAPN5 CAPN6 CARD10 CARD11 CARD14 CARD6 CARD8 CARD9 CD22 CD44 CDC23 CHCHD2 CHRAC1 CIDEC CILP CKS1B CKS2 CLPS CMYA5 COG2 COG5 COG8 COL21A1 COMP COPS3 COX5A COX6C COX7B CPNE3 CPNE4 CPNE6 CPS1 DAXX DBI DFFA DHCR24 DHFR DIABLO DIRAS3 DLAT DLG2 DMAP1 DNALI1 DNPEP DNTTIP1 DONSON DPM2 DUOX1 DUSP15 DVL1 DVL3 DYNLL2 EAF1 EDA2R EDAR EID2 EML4 ENPP1 ENPP2 ENPP3 ENPP4 ENPP5 ENPP6 ENPP7 ERMAP ESPL1 ESRRA ESRRB ESRRG ESYT1 ETFA EVI5L F5 FADS1 FADS2 FAM53B FANCA FBXO27 FBXO45 FIBCD1 FNBP1 FNBP1L FPGT FSD1 FUT8 FXYD5 FZD1 FZD10 FZD2 FZD3 FZD4 FZD5 FZD6 FZD7 FZD8 FZD9 GAL3ST1 GAMT GAPDH GAPDHS GCDH GCHFR GDAP2 GFRA1 GFRA2 GFRA3 GFRA4 GKAP1 GLCE GLMN GLP2R GLT8D1 GMIP GNMT GPR143 GPR149 GPR153 GPR158 GPR160 GPR162 GPR179 GPR75 GPR78 GPRC5D GSTK1 GUCA1C GUCA2A H2BC17 HAAO HABP2 HAL HHLA1 HIVEP3 HMG20B HMMR HNF4A HNF4G HNMT HRK HSPBP1 HTT IDO1 IFNA1 IFT57 IGFBP7 IL15RA IL17RA IL17RB IL7R ILDR1 INPP4A INPP4B ITFG1 ITGB4 ITIH6 ITLN1 ITLN2 KCNE4 KCNS1 KCNS2 KCNS3 KCTD10 KCTD13 KCTD5 KIF12 KIF15 KIF26A KIF9 LANCL1 LSR LSS M6PR MALT1 MARVELD3 MDM2 MDM4 MED8 MELTF METTL5 MFRP MGST1 MLC1 MLYCD MMAA MOCS3 MORC1 MORC3 MPPED2 MPRIP MTO1 MYBPC1 MYBPC2 MYBPC3 MYBPH MYLIP NAAA NAT14 NCOA6 NCR2 NDUFA11 NDUFA2 NDUFA3 NDUFA5 NDUFA6 NDUFA7 NDUFA8 NDUFB10 NECAB1 NECAB2 NLRP11 NOD1 NOD2 OMA1 OTUD7A SHROOM1 SHROOM2 SLC52A1 SLC52A2 SPSB2 TIMM10B TINAGL1 TLCD3A TMEM11 TOR1A USPL1 VWA5A ZACN

Column: NIHMS1531389-supplement-Dataset_1.xlsx-Plates_17_and_44-Unnamed_1
Caption: than 1.0 or less than −1.0 in both replicates of the screen (Fig. 2b–c, **Supplementary Table 1**)
Genes (337): ACOT2 ACOT4 ADCY1 ADCY10 ADCY2 ADCY3 ADCY4 ADCY5 ADCY6 ADCY7 ADCY8 ADCY9 ADSL AFG2A AFG2B AIFM1 AJAP1 AKAP17A ALDOA ALDOB ALDOC AMD1 ARHGAP29 ASL ATP23 AZIN1 BLOC1S6 BLVRA CD38 CEP41 CHMP1A COXFA4 CRY1 CRY2 CRYM CS CSAD CTH CYBB DCSTAMP DCT DDC DEGS1 DERA EGLN1 EGLN2 EGLN3 ELOA2 ENO1 ENO2 ENO3 ENTPD5 ENTPD6 EPDR1 ERO1A ERO1B ETFDH FECH FH FLAD1 GAD1 GAD2 GADL1 GFOD1 GGCX GLRX GLRX2 GLYR1 GPR137B GPRC5A HACD1 HACD2 IFNA1 IL4I1 LPCAT3 LRR1 MED13 MED16 MED30 MED4 MICAL1 MICAL2 MICAL3 MORC4 MTHFD1 NDUFA1 NDUFA10 NDUFA12 NDUFB2 NDUFB3 NDUFB4 NDUFB5 NDUFB6 NDUFB7 NDUFB8 NDUFB9 NDUFC1 NDUFC2 NDUFS4 NDUFS5 NDUFS6 NDUFV3 NETO1 NETO2 NFKBIE NHERF1 NHERF2 NHLRC2 NIPA2 NISCH NLRC3 NQO1 NQO2 NR1D1 NR1D2 NR1H2 NR1H3 NR1H4 NR1I3 NR2F1 NR2F2 NR2F6 NR3C1 NR3C2 NT5C1A NT5C1B NUDT2 NUDT9 NVL NXN NXNL1 OAZ1 OAZ2 OAZ3 ODC1 OFD1 OGFR ORM1 OSBPL11 OSBPL1A OSBPL7 OSGIN1 OTOG OTUB1 OTUD7B P2RY11 PAN3 PARD6B PARP4 PATE1 PBLD PBRM1 PCOLCE2 PDHX PDZD2 PEMT PEX1 PEX13 PEX14 PEX6 PHOSPHO1 PHPT1 PHYHD1 PHYHIP PIGO PINX1 PIR PITPNA PITPNB PITPNM1 PLA2G12A PLA2G12B PLAA PLAAT4 PLEKHM2 PLGLB1 POFUT1 POLD3 POLE4 POLR2K PPAN PPFIA1 PPFIA2 PPFIA3 PPFIA4 PPP1R10 PPP1R11 PPP1R15A PPP1R15B PPP1R9B PPP2CA PPP2CB PPP4C PPP4R2 PPP6C PRIM1 PROS1 PRSS35 PSAP PSMD14 PSMD2 PSMD7 PTCH2 PTPN4 PTPRB PTPRCAP QPRT RAB27A RAB27B RAB3A RAB3B RAB3C RAB3D RABEP2 RALBP1 RAPGEF5 RAPGEFL1 RARRES1 RARRES2 RGPD8 RNF111 RNF31 RPN1 RRM2 RRM2B SAMD7 SCD SCD5 SEC24B SEC24C SEC24D SELENOO SENP8 SIGMAR1 SIVA1 SLC32A1 SLC38A2 SLC38A3 SLC40A1 SLC43A3 SLC46A2 SLC9D1 SMPD3 SNAPIN SNUPN SOD1 SOD2 SOD3 SPATA20 SPDYA SPSB3 SPTAN1 SQLE SRPX2 SSU72 STT3A STX18 STYX SUPT16H SUSD2 TAB3 TAC3 TAF2 TBC1D25 TBP TDP2 TENT4A TENT4B TEX13A THRAP3 TIMM13 TIMM23 TINAG TLL1 TMX2 TNFAIP1 TNFAIP3 TNFRSF13B TNFRSF17 TOPORS TPMT TPRA1 TRAF2 TRAF4 TRAF5 TRAPPC10 TREM2 TRERF1 TREX1 TRIM14 TRIP4 TRPC4AP TTPA TXN TXN2 TXNDC17 TXNDC2 TXNDC8 TXNDC9 TXNL1 TXNL4A TXNL4B UBASH3A UBE4A UBE4B UBL5 UEVLD UMPS USP24 USP49 VCP VN1R5 VPS13B VPS16 VPS29 WDR31 WDR46 WFS1 WRNIP1 XDH XK XPO1 XPO5 XPOT YAF2 YWHAB YWHAE YWHAG YWHAH YWHAQ YWHAZ ZBED1 ZDHHC3 ZFAND5 ZFAND6 ZMYM6 ZRANB1

Column: NIHMS1531389-supplement-Dataset_1.xlsx-Plates_18_and_45-Unnamed_1
Caption: than 1.0 or less than −1.0 in both replicates of the screen (Fig. 2b–c, **Supplementary Table 1**)
Genes (339): A2M AGT AJUBA AKAP10 AKAP11 AKAP3 AKAP4 AKAP5 AKAP6 AKAP9 ALX3 ALX4 AMBP ANGPT2 ANOS1 ARGFX ARID3B ARVCF ATF1 ATF2 ATF3 ATF6 ATF6B ATF7 AZIN2 BACH1 BACH2 BARHL2 BCAR1 BCL11A BHLHE41 BIRC2 BIRC3 BIRC5 BIRC6 BIRC7 BRD1 BRPF3 CAMP CARD18 CASP4 CCNA1 CCNA2 CCNB1 CCNB2 CCNB3 CCNC CCND1 CCND2 CCND3 CCNE1 CCNE2 CCNF CCNG1 CCNG2 CCNH CCNI CCNT1 CCNT2 CD34 CD6 CD81 CD9 CD99 CDK5R1 CDK5R2 CDKN1A CDKN1B CDKN1C CDKN2A CDKN2B CDKN2C CDKN2D CDON CDX1 CDX4 CEACAM1 CEBPB CHL1 CNOT4 CNTN1 CNTN2 CNTN3 CNTN4 CNTN5 CNTN6 CRX CSNK2B CST1 CST2 CST3 CST4 CST5 CST6 CST7 CST8 CSTA CSTB CTNNB1 CTNND2 CUX2 DBX1 DLX1 DLX4 DLX6 DMBX1 DNAJC3 DPF2 DSCAM DSCAML1 DUSP14 DUSP2 DUSP7 DUSP8 E2F3 E2F4 E2F5 E2F6 E2F7 ECSIT EFEMP1 ELP1 EPPIN ESAM F11R FBN1 FN1 FOXN3 GLO1 GPA33 GUCY1A1 GUCY1A2 GUCY1B1 GUCY2C GUCY2D GUCY2F HACL2 HAVCR2 HCCS HDC HMCN1 HMGCL HMGCLL1 ICAM2 ICAM4 IFNA1 IGSF10 INKA1 ITFG2 ITGA1 ITGA10 ITGA11 ITGA2 ITGA2B ITGA3 ITGA4 ITGA5 ITGA6 ITGA7 ITGA8 ITGA9 ITGAD ITGAE ITGAL ITGAM ITGAV ITGAX ITGB5 ITGB6 ITGB7 ITIH1 ITIH2 ITIH3 ITIH4 ITIH5 KIRREL1 KIRREL3 KNG1 L1CAM LSAMP LTBP1 LTBP2 LTBP3 LTBP4 MAG MAPK8IP1 MAPK8IP2 MAPK8IP3 MAPKAP1 MCAM ME1 MEGF8 MFGE8 MOB1A MOB1B MOB3A MOB3B MOB4 MPZ MPZL1 MPZL2 MVD MYD88 NAIP NCAM1 NCAM2 NEGR1 NEO1 NFASC NFS1 NINJ1 NINJ2 NLRC4 NPHS1 NPR1 NPR2 NPR3 NRCAM NRXN1 OPCML PCK1 PCK2 PCLO PHKA1 PHKA2 PHKB PI3 PIK3R1 PIK3R2 PIK3R5 PISD PKIA PKIB PKIG POSTN PRKAB1 PRKAB2 PRKAG1 PRKAG2 PRKAG3 PRKAR1A PRKAR1B PRKAR2A PRKAR2B PRRC2A PUS1 PUS3 PYCARD PYDC1 RECK ROBO4 SCLY SELL SELP SERPINA1 SERPINA10 SERPINA11 SERPINA12 SERPINA2 SERPINA3 SERPINA4 SERPINA5 SERPINA6 SERPINA7 SERPINA9 SERPINB1 SERPINB10 SERPINB11 SERPINB12 SERPINB13 SERPINB2 SERPINB3 SERPINB4 SERPINB5 SERPINB6 SERPINB7 SERPINB8 SERPINB9 SERPINC1 SERPIND1 SERPINE1 SERPINE2 SERPINF1 SERPINF2 SERPING1 SERPINH1 SERPINI1 SERPINI2 SGPL1 SIGLEC5 SLPI SPAG9 SPINK1 SPINK2 SPINK4 SPINK7 SPINT1 SPINT2 SPOCK1 SPOCK2 SPOCK3 SPP1 SRR STAM2 SUFU SYMPK TAB1 TFPI TFPI2 THAP12 TIMP1 TIMP2 TIMP3 TIMP4 TIRAP TLN1 TNFAIP6 TNN TNR TRO UROD VCAM1 VCL VSX2 VTN VWA2 WFDC1 WFDC10A WFDC12 WFDC3 WFDC5 WFDC6 WFDC8 WFIKKN2 XIAP ZAN ZFHX3 ZFYVE9 ZYX
